Paper: PMC9790408
Source: Rummagene, which extracts columns of genes from supplementary tables. Genes are given as human symbols even where the study used another organism, and not in the table's order.

Column: EJI-52-1759.nxml--Markers
Caption: from distinct organs display a common transcriptomic program [5] and shared phenotypic markers (Table **1**)  Phenotypic markers of human DC subsetsCADM1CD11cCD123CD14CD141CD163CD172aCD1aCD1cCD226CD303CD304CD5CD64CD88Clec10AClec9AFcεRIS100A8/A9XCR1
Genes (12): C5AR1 CADM1 CD14 CD163 CD226 CD5 CLEC4C FCGR1A IL3RA NRP1 THBD XCR1
